Paper: PMC12501932 (part 3 of 5)
Source: Rummagene, which extracts columns of genes from supplementary tables. Genes are given as human symbols even where the study used another organism, and not in the table's order.

Column: pr5c00400_si_003.xlsx-comb_A549-Unnamed_26
Genes (101): NDUFA12, IMMT, NDUFB9, UQCRC1, SLC25A12, MCU, UQCRQ, NDUFS6, MRPL2, MRPS11, COX6C, COX11, MRPS21, CDS2, NDUFV1, SLC25A20, NDUFA13, NDUFA8, SLC25A1, MRPL46, NDUFA6, NDUFA10, APOO, DNAJC19, HADHA, OXA1L, NDUFB4, PGAM5, HADHB, TIMM9, CYC1, SCO2, NDUFB8, TOMM40, UQCRB, SLC25A3, RPS3, SLC25A5, TIMM17B, SCO1, MRPL27, NDUFA7, AFG3L2, MRPS17, NDUFV2, SFXN1, ATAD3B, NDUFS3, NDUFAF1, ACAD9, EXOG, MRPL20, AIFM1, SLC25A22, TMEM11, COX5B, TIMM22, ATAD3A, NDUFB1, NDUFAB1, TIMMDC1, NDUFB10, MICU1, TIMM10, MRPL17, MRPL47, CHCHD3, STOML2, SLC25A10, SLC25A13, MRPL12, UQCRC2, MRPL41, SLC25A11, MRPL49, SLC25A6, MRPL18, MT-CO2, NDUFB3, NDUFS4, TIMM23, SLC25A4, NDUFB5, SLC25A24, PHB2, MRPL16, PTCD3, NDUFB6, NDUFA2, MTG1, AGK, NDUFS5, COX4I1, HSPD1, NDUFA5, NNT, FDXR, UQCRFS1, ECSIT, MRPS5, COX7A2L

Column: pr5c00400_si_003.xlsx-comb_A549-Unnamed_27
Genes (22): NDUFA13, HKDC1, VDAC1, NDUFA9, BCL2L13, VDAC2, ACAD9, MAVS, AGK, CCDC90B, NDUFAB1, MICU1, NDUFA6, RAB7A, BNIP1, SLC25A4, SFXN3, OXA1L, NDUFB6, NDUFS3, NDUFA2, OGDH

Column: pr5c00400_si_003.xlsx-comb_A549-Unnamed_28
Genes (35): PGRMC1, AGPAT5, UBC, ABCB6, ACSL3, MGST3, PLEC, MYO19, HADHB, CYB5B, TOMM40, NLRX1, PHB2, HMOX1, MAVS, RMDN3, VDAC2, TOMM20, TOMM22, RPS27A, PGAM5, AGK, SAMM50, RAB32, VAT1, VDAC1, BNIP1, VDAC3, UBB, MTCH2, TOMM5, MTX2, PTRH2, CYB5A, UBA52

Column: pr5c00400_si_003.xlsx-comb_A549-Unnamed_31
Genes (175): UBA1, MRPL49, NDUFB9, MTX2, HADHB, ECSIT, ATAD3B, LIG3, RAB32, NDUFAB1, DDX1, APEX1, GSTP1, MTCH2, HSPA9, AUH, NDUFV2, TRIM27, MRPL41, NDUFS2, SFXN1, DLAT, CHCHD3, RMND1, SAMM50, CYC1, AIFM1, CHCHD4, NDUFA9, HSPA1B, HSPA1A, RAB7A, PECR, COX5B, UQCRC1, PTCD3, MRPL47, NDUFV1, TOMM20, PDHX, OGDH, DNAJA3, CS, SFXN3, PGAM5, NSUN2, COX11, SLIRP, NDUFA12, LRPPRC, MTG1, AGPS, UQCRC2, C1QBP, TIMM9, COX6C, GPAA1, NDUFA10, NDUFS5, NMT1, HKDC1, NDUFA13, NCBP1, ACAD9, SLC25A24, CPOX, MRPL27, NDUFS3, SURF1, MRPL16, SLC25A11, TIMMDC1, PALLD, UQCRQ, TRUB2, UBB, LDHA, FADS1, NDUFS8, VDAC2, MRPL20, NDUFS1, MTHFD1, VDAC3, TOMM40, NDUFA7, HSP90AA1, SLC25A20, IMMT, COX7A2L, SCO2, TARDBP, SLC25A10, PDHA1, ACOT9, SLC25A5, GOT2, ETFB, NDUFB6, ABCB6, PI4K2A, CHCHD2, MRPL46, MAVS, AGPAT5, MYO19, AKR1B10, SLC25A12, SLC25A3, PARP1, MRPS5, RAB29, MRPL2, HAGH, SLC25A6, APOO, NDUFS4, DECR1, BCL2L13, CCDC90B, NDUFB1, NDUFAF1, NDUFA8, VDAC1, PKM, AFG3L2, COX4I1, ATAD3A, MCU, DNAJC11, RMDN3, NDUFB5, NDUFB8, MRPS11, STOM, TOMM5, DNAJC19, HSP90AB1, SLC35F6, SCO1, OXA1L, NDUFB4, NNT, SQSTM1, HADHA, EXOG, ECH1, DHX36, TXNRD1, ILF3, BSG, HSPD1, MT-CO2, SLC25A4, TIMM23, UQCRFS1, FDXR, TOMM22, SLC25A13, MRPL17, STOML2, MICU1, MRPL18, MTHFD1L, PTRH2, NLRX1, MRPL12, MDH2, SNAP23, HSPA5, AGK, TIMM10, PHB2, TMEM11, SLC25A1

Column: pr5c00400_si_003.xlsx-comb_A549-Unnamed_32
Genes (31): CIRBP, AUH, IGF2BP2, RBM4, FXR1, RPS7, FUS, YBX3, HNRNPC, HNRNPR, PABPC4, CCT5, RPL5, IGF2BP3, LRPPRC, TAF15, PABPC3, TARDBP, FXR2, DHX36, HNRNPA1, HNRNPU, HNRNPA2B1, RBM47, LARP1, HNRNPA3, FMR1, DDX5, PABPC1, PUM2, IGF2BP1

Column: pr5c00400_si_003.xlsx-comb_A549-Unnamed_33
Genes (16): FMR1, SYNCRIP, LARP1, DHX36, CCT5, IGF2BP2, DDX3X, RPS14, RPS3A, RPS7, RPS13, NUCLEOLIN, IGF2BP1, SHMT1, RPL5, IGF2BP3

Column: pr5c00400_si_003.xlsx-comb_A549-Unnamed_34
Genes (61): ALYREF, FMR1, MRPL12, SRRM2, IGF2BP1, TPR, PABPC1, EIF2A, HSP90AA1, CAPRIN1, HNRNPK, PKM, HNRNPL, ATXN2L, RPS3, SNRPC, RBM47, RPL24, FUBP1, CSTF3, DDX6, SF3B1, DDX3X, YTHDF2, EIF2S2, CPSF6, SLC4A1AP, RPL7, PCBP1, EIF4A3, EIF4G3, PTBP1, RPS26, RPS5, NUP98, RBM42, STAU2, PCBP2, RBM4, KHDRBS1, CALR, EIF4A1, DHX9, HNRNPM, STAU1, EIF3A, RPS13, EIF4G1, G3BP1, SSB, RBM8A, TRA2B, RPS2, HDLBP, SRSF7, NCBP1, HNRNPR, C1QBP, SF3B6, SRSF1, THOC2

Column: pr5c00400_si_003.xlsx-comb_A549-Unnamed_35
Genes (7): AIFM1, NDUFA9, NDUFS3, NDUFS8, NDUFS7, NDUFS2, NDUFV2

Column: pr5c00400_si_003.xlsx-comb_A549-Unnamed_36
Genes (24): DDX6, DHX36, IGF2BP1, ILF3, GIGYF2, CSNK2A1, CALR, CIRBP, FXR1, CAPRIN1, RPS3, IGF2BP2, SYNCRIP, IGF2BP3, FXR2, NUCLEOLIN, DDX3X, FMR1, RBM4, EIF4A3, CNOT1, SHMT1, LARP1, GAPDH

Column: pr5c00400_si_003.xlsx-comb_A549-Unnamed_37
Genes (375): SSRP1, RPSA, IGF2BP1, TUBB4B, YWHAE, LEO1, SLIRP, RMDN3, PABPC3, RPL10L, MATR3, RPL5, APEX1, NME1, HSPB1, CHCHD3, IGF2BP3, VDAC2, SUMO2, TARDBP, DHCR24, CC2D1A, NCOR2, CENPF, PHB2, RPL10A, RHOA, RPL7, RPS18, SETSIP, RPS7, HNRNPL, CDK12, PTBP1, DNAJA3, LMCD1, RPL30, CLIP2, RTCB, YBX3, FXR2, ANP32A, MSH6, MSH2, RPL3, UBTF, PSMB7, CSTF3, CSRP1, PSMD2, ERGIC2, PPIB, TSLIG3A, ALDOA, EIF4A3, CTNNBL1, SLC25A5, EEF1G, GABPA, PRPF19, EHD2, POLB, EIF3K, ALYREF, HCFC1, DRG1, AARSD1, RPS13, RBM8A, SF3B6, DDX39A, PARP2, TOR1AIP1, TOP2B, FMR1, UFSP2, UBA52, SART3, TCEA1, SRRM2, PFKP, APTX, PCBP1, MDH2, RECQL, EEF2, THOC1, PCNA, PTPN11, SF3B2, EIF5A2, FKBP3, XRCC6, UBB, TRA2B, WBP2, RBM4, NDUFA9, ZFPL1, PSMA7, NUFIP2, EIF2S2, RPL22, ILF2, STAMBP, UPF1, EIF6, MSN, MCM4, HNRNPU, PSMC6, PHF5A, DDX3X, KPNA2, NCBP1, CSNK2A1, RFC2, ACTR2, NSUN2, HTATSF1, MVP, LDHA, DCTN4, UBE2V1, SNRPC, MOV10, PPIA, CS, CALR, HMOX1, HELLS, NUCLEOLIN, RBX1, PDIA3, CPSF6, DECR1, FUS, OGDH, CIRBP, EIF5A, SHMT1, ANXA1, CHD1, TLK2, HNRNPA2B1, FLII, MCM3, PHC3, PRKDC, PRPF6, SNRPA, DDX5, HDAC1, EIF5B, SF3A2, HNRNPUL1, IRF2BP2, HSP90AA1, SUPT4H1, ANXA2, UBAP2, FXR1, RPS8, EWSR1, SARNP, HNRNPC, ZNF706, PFN1, HNRNPA1, VCP, PBXIP1, SRSF7, ACTG1, NME2, ZCCHC8, JAK1, SNRNP200, TPR, HSPA5, DDX39B, TUBB, RPLP0, PRMT1, COXFA4L3, LIG3, EEF1A1, HSPA1B, RPL7A, PABPC1, RPS3A, RAN, RPL27, LRRFIP1, KPNB1, AIFM1, PALLD, TRMT1L, RHOC, TUBB3, DHX36, RPL9, RBM42, RPS6, ERH, NQO1, SND1, SFPQ, UBE2I, CCAR2, EEF1D, MCM6, MYH9, UBA1, RPL13, MCM5, UBC, RPS9, AIMP2, DDX3Y, MBNL1, ARPC5, RPS15, SSB, PABPC4, PSMC4, ARPC1B, CSTB, LRPPRC, ASCC1, SLC25A11, TAF15, SDCBP, ILF3, SF3A1, UGDH, RPL10, PSMC5, EXOG, RPS2, SRSF1, TPT1, TOP1, CCAR1, IPO5, PSME3, YWHAZ, TRIM28, PARP1, CHCHD2, SYNCRIP, NPM1, PKM, ACAD9, DNAJC2, SRPK1, PSMD4, GAPDH, DPY30, EIF5AL1, RPL4, SRSF11, GRWD1, RBM47, XRCC5, CYC1, DDX46, UFL1, FLNA, API5, ZC3HAV1, RPS4Y1, NASP, RBM3, DCUN1D1, UBAP2L, EIF2S1, GSTP1, NAA15, AKR1C3, CNOT1, EIF3E, HNRNPF, FAM120A, PSMA8, TPI1, CSNK2A3, MTCH2, HNRNPH2, HNRNPM, BCL2L13, DHX9, IGF2BP2, PSMD14, RPL18, HDLBP, HNRNPK, SF3B4, SF3A3, HNRNPR, SF3B3, RPP25L, SRSF2, PCBP2, VDAC1, SET, SNRPA1, YTHDF2, G3BP1, S100A4, TMPO, MTDH, PSMC3, TXNL1, TRIM27, MCM2, SLC25A10, C1QBP, SLC25A1, DDX1, HSP90B1, NAP1L1, EIF4G1, PGD, CBX4, PRKRA, PDCD6, ACTN4, HSPA8, DDX6, TUBA1C, INTS3, PRC1, RPS27A, SF3B1, ANXA4, FUBP1, SUPT16H, HNRNPD, ACOT13, PDHA1, EEF1A2, USP10, RPS3, KPNA3, NACA, HNRNPH1, HSPA1A, GTF2I, PRDX1, RBBP7, IRF2BPL, HDAC2, SLC25A6, RPL37A, PA2G4, MCM7, RPS24, ENO1, UCHL5, TOP2A, CMAS, ADAM10, ZC3H15, VDAC3, ARPC3, KHDRBS1, RPL17, EIF4A1, HSP90AB1, IRF2BP1, EIF2S3, ECSIT, PRPF8, HNRNPA3, PSMB1

Column: pr5c00400_si_003.xlsx-comb_A549-Unnamed_38
Genes (67): EZR, RAB10, MCM3, HMOX1, CORO1B, MAP7, AMFR, FXR1, EIF4A2, M6PR, RPS6, HSPA1A, IGF2BP1, CENPF, PUM2, PRKRA, MVP, ACTN4, RAB29, MSN, CKAP4, GALNT2, SET, GAPDH, MAP1B, PPIB, MLPH, VCP, NPC1, HSP90AA1, PLEC, CCAR1, APEX1, ANP32A, HSP90AB1, S100A4, SNX5, RAB14, ITGB1, UPF1, YBX3, PROCR, TLK2, STOM, EHD2, UBE2I, VAPA, NME2, HSP90B1, IGF2R, ACSL3, CALR, HSPA1B, FLNA, MTDH, KRT18, RBM4, HSPA8, GALNT1, AIFM1, FMR1, LAMP1, LRPPRC, DCTN3, SLIRP, ANXA4, VAMP8

Column: pr5c00400_si_003.xlsx-comb_A549-Unnamed_39
Genes (19): RPL24, RPL8, RPL10A, RPS21, RPL38, RPL36, RPL18, RPS28, RPS23, RPL11, LARP1, RPL19, RPL18A, NUFIP2, DHX9, RPL7A, EIF3H, RPS26, RPL30

Column: pr5c00400_si_003.xlsx-comb_A549-Unnamed_40
Genes (16): RPS3, RPS4Y1, CALR, RPS4X, RPS6, FMR1, EIF4G1, HDLBP, DRG1, EEF2, VIM, FXR1, DHX9, EIF2S1, RPL10L, FXR2

Column: pr5c00400_si_003.xlsx-comb_A549-Unnamed_41
Genes (24): FXR1, EIF3D, LARP1, EIF3C, FXR2, RPS4X, VIM, EEF2, CIRBP, RPL5, PRMT1, SSB, RBM4, PLXNB2, EIF3E, EIF4A3, RBM3, HNRNPD, DDX3X, EIF4G3, EIF6, PRKDC, FMR1, NPM1

Column: pr5c00400_si_003.xlsx-comb_A549-Unnamed_42
Genes (60): HSP90B1, RPL23, CDC42, HSPA5, PTPN1, HSPD1, HSP90AA1, GIGYF2, EXOG, HSP90AB1, EZR, RPL3, NPM1, ACTN4, NCLN, GDI1, RPL5, RPS7, TUBB, NOMO2, SRRT, USP10, HNRNPC, RPL11, GRWD1, XRCC6, TRIM28, COX11, MYH9, HSPA1A, HSPA1B, AMFR, LAMTOR5, NASP, VCP, RPL10, KHDRBS1, PTPN11, PHB2, PRKDC, XRCC5, CKAP5, TRA2B, HDAC1, CLTC, POLB, UFL1, TOP2A, HCFC1, OXA1L, DNAJC19, UBE2V1, PARP1, HDAC2, PPIB, RAN, PPIA, HNRNPU, SET, DHX9

Column: pr5c00400_si_003.xlsx-comb_A549-Unnamed_43
Genes (722): MRPL18, TAF15, CYB5A, VDAC2, RPS14, RPS19, WBP2, ACSL3, OGDH, SFPQ, API5, SET, EZR, HADHA, APTX, CCAR2, MCM6, HSPD1, ZFPL1, NUP98, NOMO1, NUCLEOLIN, DCTN4, GALNT2, RPS28, SDCBP, TCEA1, UCHL5, SSR3, PPFIBP1, NDUFAF1, SLC35F6, APOO, HADHB, SUMO2, SPTAN1, RPL10, FLII, EMD, EEF2, SAMM50, RPL11, PRC1, PPIA, SEL1L, TUBB, PDIA3, UBA52, HNRNPD, PDLIM5, COX5B, ITGB1, ACTN4, HSP90AB1, HTATSF1, VAMP8, UFSP2, ADRM1, EPHX1, ATP6AP2, SF3B2, TOMM22, MCM3, SNRPC, RFC2, LAMTOR1, ASPH, MYH9, CCT7, MAVS, YWHAE, C1QBP, MRPL27, NUFIP2, SCAMP1, YTHDF2, RPS18, USP14, RPL27A, RPS27A, SND1, CSK, PRDX1, TUBA4A, CLTCL1, RAN, LAMP1, EIF3E, HCFC1, PRPF19, EIF2A, RPL38, SSRP1, PGRMC1, THOC2, RPS2, PA2G4, FARSA, STAU2, AKR1B10, MATR3, HNRNPR, NCBP1, PTPN11, TRIM27, DDX5, EIF4A3, GPI, MT-CO2, TSLIG3A, SLC25A11, DCTN3, AGK, RAB18, LDHA, RPL37A, CCT3, FUS, UBTF, RDX, TRIM28, ARHGAP5, TOP1, MVP, SEC24A, RAB10, CSNK2A1, TOR1AIP1, RPL17, HNRNPUL1, SRSF7, IGF2BP2, CRMP1, STAU1, LMAN1, MGST3, ATAD3A, PSMB1, DNAJC19, PUF60, CD59, RPL8, G3BP1, GOLGB1, YBX3, PABPC4, RPS6, SF3A2, HNRNPA3, CLPTM1L, TMEM106B, ANXA1, RECQL, SLC25A6, SRRT, PROCR, AGR2, NDUFA5, ERH, SART3, RBM47, DDX3X, HSPA14, ACOT13, CDS2, TIMMDC1, NME1, COMTD1, TXLNA, LGALS3BP, SNRNP200, NUP88, SNRPA, PHF5A, PGAM5, SF3B1, DDX6, PARP2, RMDN3, RPS26, IGF2R, MRPS17, NMT1, NUP153, HNRNPF, UBE2I, ATP2A2, ACTR2, CHCHD2, FUBP1, TOMM40, PFKP, SUPT4H1, SF3A1, MCM7, PFN1, TPR, VCP, AFG3L2, UFL1, ATP6AP1, RPL23, LDLR, RPL9, EIF2S1, SRPK1, SRSF11, TFIP11, DDX1, HNRNPK, CDK12, VDAC1, MCU, CSRP1, RMND1, VTA1, PI4K2A, TIMM17B, EIF3B, VIM, CENPF, NDUFA8, SLC3A2, CD44, DNAJA3, RPS8, CKAP4, RNH1, NBAS, EIF2S3, DLAT, TM9SF4, CAPNS1, HMOX2, PABPC1, RPL14, FMR1, BNIP1, TCP1, CSTF3, GPATCH4, GDI2, BET1, SCO2, TIMM10, EIF4B, PPIB, NDUFA13, SURF1, KPNA3, TMPO, ZC3HAV1, KRT18, EWSR1, ERC1, NPM1, CDC42, RAB7A, SON, CNTNAP1, CHCHD3, NDUFS3, MRPL17, GPC1, PSMC6, ERGIC1, PAPSS2, PRPF8, RPL10A, MYOF, SUPT16H, CPSF6, SSR1, ATP6V1F, NME2, PDIA5, DPYSL2, FAU, GABPA, RAB32, HNRNPDL, UBAP2, NAA15, COX11, RPLP1, RHOC, CCT6A, HSPA8, RPP25L, IMMT, SLC25A20, ILF2, TUBA1C, IST1, CSNK2A3, TUBB3, DDX39B, HLA-C, RPS9, FARSB, MTDH, GRWD1, SHMT1, INTS3, CCDC47, RPN1, DNAJC11, UBB, COXFA4L3, ANXA2, MYL12B, EIF2S2, SCARB2, CCT5, RPS15A, EIF3CL, DCTN2, SCAMP2, HNRNPM, AGFG1, RPS20, CBX4, LRRFIP1, PRMT1, IPO5, CNOT1, FLNB, TRMT1L, EIF4A2, EEF1D, ASCC1, LASP1, EIF4G3, PLXNB2, MAD1L1, MAP4, EIF3K, MCM4, EEF1A2, PSMC5, TOR1AIP2, GDI1, SPRYD7, SURF4, MLPH, UQCRFS1, DDX46, SRRM2, UBXN4, RPS13, NDUFS2, SLIRP, NCLN, EEF1A1, KHDRBS1, SF3B3, RSL24D1, ESYT1, PSMC3, UQCRC1, SETD3, USP10, RPL13, PGRMC2, CORO1C, NDUFS7, DDX18, GIGYF2, EPB41L1, TRIM59, RPLP2, RPN2, RPS12, EIF3L, IRF2BP1, SF3A3, TPT1, ARPC5L, PSMC4, EIF3I, ACLY, CHD1, ANP32A, SLC2A1, PHB2, RPL7A, RPSA, ADAM10, HAGH, PRKRA, UQCRB, RTN4, NT5C3A, PALLD, SQSTM1, ZCCHC8, CANX, VAPA, HNRNPH2, RPL7, SFXN1, EIF5A2, PKM, ARPC3, MRPL20, SNAP23, NLRX1, UBA1, NOMO3, CSTF1, SLC25A10, TOMM20, PLEC, SLC7A5, MRPL49, CHCHD4, PSMB7, FXR1, GAPDH, HSPA1A, EIF4G1, THOC1, HNRNPA2B1, STOML2, NASP, EIF3F, RPS10, NQO1, AGPS, DNAJC2, DHCR24, PNN, CLTC, MSN, SLC25A5, RANBP2, MTX2, FAF2, BCL2L13, PSMD4, G6PD, NDUFV1, RPL21, ERGIC2, MICU1, ERGIC3, SACM1L, SLC25A4, PBXIP1, CKS1B, OSBPL8, TIMM23, RPS16, HSPB1, SLC4A1AP, RAP1B, HMOX1, LIG3, NOP56, NDUFS8, STAMBP, TMED10, TMEM11, PTRH2, TIMM9, PDCD6, DPY30, RPS3, AKR1C1, RPL3, CALR, RPL18A, RPL18, IGF2BP3, DHX57, XRCC5, MISP, PRPF6, RPS21, NDUFA7, NOMO2, CCT2, ITGB5, PABPC3, RBM8A, DDX39A, CCDC90B, RHOA, CCT4, MAP1B, MRPL12, BSG, MTCH2, PTBP1, ENO1, MTG1, UBE2V1, LRPPRC, SGPL1, CIRBP, YIPF3, RAB14, ESYT2, SARNP, RAB29, AMFR, HSP90AA1, SNX5, RPS3A, HACL2, MPDU1, EIF3D, RPL12, CC2D1A, TAX1BP3, CCAR1, HNRNPL, PCNA, TLK2, PMM2, PARP1, LGALS1, NDUFB6, ETFB, NAP1L1, SLC25A12, UQCRC2, GSTP1, HDAC1, HSP90B1, HLA-B, PTPN1, YWHAZ, GOLM1, DYNC1I2, RPS4X, RPLP0, FXR2, AIFM1, TARDBP, MTHFD1, EIF5A, NUP133, NDUFB10, SCO1, HSPA5, FKBP3, UBAP2L, PTCD3, RPL19, TXNRD1, FLNA, PSMA7, ZNF598, POR, IGF2BP1, TCOF1, VAT1, EIF3H, NDUFS5, PCBP1, TOP2A, EIF3C, TIMM21, KPNA2, NUP54, RAB6A, LRRC59, NSF, RPL30, GTF2I, MCM5, NDUFS4, ARPC1B, NPC1, ANKHD1, PRKDC, DCUN1D1, OXA1L, NDUFA9, RBBP7, SYNCRIP, LMCD1, UBC, RPS23, EIF3M, SF3B6, HNRNPH1, PGK1, KPNB1, RPS5, HELLS, PSMD2, RPL22L1, MCM2, ECSIT, SLC12A2, TPI1, OCIAD1, MRPL41, MSH6, NCOR2, PSME3, MBNL1, NDUFS1, GDE1, M6PR, AKR1B1, EIF6, ERLEC1, NDUFB9, SH3KBP1, POLB, PDHA1, HNRNPC, DPYSL3, RPL24, NDUFV2, EIF4A1, RBM4, RBX1, DHX9, PHC3, SSB, PSMD14, RTCB, ACAD9, ACTG1, SPTLC1, HNRNPA1, ALDH1A1, MAP7, TRIM25, PRAF2, TRA2B, VDAC3, SRSF1, LMAN2, NDUFB5, RAB5C, MOV10, CKAP5, RBM42, RPL27, CYC1, PUM2, HSPA9, FTSJ3, SCD, TAPBP, SFXN3, ZC3H15, JAK1, COX6C, DHX36, EHD2, DNAJC13, CORO1B, TUBB4B, BLVRB, ACTN1, ECH1, LAMTOR5, OAS3, IRF2BPL, EEF1G, UPF1, HDAC2, HSPA1B, APEX1, GNAI3, RPS7, RPL5, TKT, TIMM22, SNRPA1, SF3B4, STIM1, TOP2B, XRCC6, LEO1, GPAA1, PDHX, HDLBP, ARPC5, RPL4, ARL6IP5, PCBP2, ALDH3B1, NDUFAB1, ATXN2L, BUB3, ALDOA, S100A4, GNAI1, FAM3C, AGPAT5, MYL12A, ANXA4, FKBP1A, AIMP2, RPS15, HNRNPU, CAPRIN1, SLC1A5, CTNNBL1, CYB5B, EIF5B, SRSF2, LARP1, MSH2, COX4I1, UCHL1, NDUFA12, STOM, MRPS11, ILF3, RBM3, DRG1, RPL22, ALYREF, EIF3A

Column: pr5c00400_si_003.xlsx-comb_A549-Unnamed_44
Genes (64): HNRNPUL1, HSPA1A, PABPC4, XRCC5, RPL4, HNRNPA3, MRPL41, MVP, LRPPRC, ILF2, SRRT, HNRNPD, VIM, RPS6, HNRNPL, RPLP0, RPL22L1, PCBP1, RPS4X, SSB, HNRNPU, HSPA8, TOP2B, HNRNPH1, RPL5, SYNCRIP, PABPC3, HNRNPK, PUF60, PABPC1, RPL22, FMR1, HNRNPR, HNRNPA2B1, HNRNPH2, NUCLEOLIN, RPS5, SLIRP, RPS7, DDX1, PA2G4, TOP2A, CPSF6, HNRNPF, PCBP2, HNRNPA1, ILF3, DHX9, RPS3, NPM1, NCBP1, G3BP1, RPS9, NUP98, EEF2, DDX5, ACTN4, RPS8, HSPA1B, RPL7, RPL27, RPS3A, GAPDH, IGF2BP1

Column: pr5c00400_si_003.xlsx-comb_A549-Unnamed_45
Genes (20): RPS19, RPS18, RPL22L1, RPS5, RPL23, HSPA14, RPS4X, RSL24D1, RPS17, APEX1, RPS13, RPL27, RPS9, RPS3, RPS7, RRBP1, RPL10L, RPL9, RPS10, RPS23

Column: pr5c00400_si_003.xlsx-comb_A549-Unnamed_46
Genes (22): EIF2A, STAU2, EEF2, EIF3C, HSPA5, NCLN, NOMO3, CCDC47, GTPBP6, EIF5A, EIF2S1, NOMO2, EIF6, NOMO1, EIF3K, EIF5AL1, DNAJC2, EIF5A2, ZNF598, FMR1, RPSA, NAA15

Column: pr5c00400_si_003.xlsx-comb_A549-Unnamed_47
Genes (330): MAP4, MYH9, EIF3L, RPLP0, PCBP2, RPL30, RPS9, DDX3Y, CNOT1, DHX36, ATXN2L, RPS19, PUM2, MRPL20, API5, EIF2S2, ASCC1, RDX, SUMO2, HNRNPDL, RPL4, RPL7A, MRPL27, RPS4Y1, PRKRA, KRT18, ZNF598, PPIB, HNRNPA3, RBBP7, RPL37A, RPP25L, TRIM28, RAN, FUBP1, HNRNPH2, MTDH, EIF3H, RPS14, RPL14, DDX6, SFPQ, TAF15, TOP2A, MOV10, YWHAZ, ENO1, FARSB, SARNP, HNRNPF, SLC25A5, SLIRP, YWHAE, HNRNPC, TRA2B, UBTF, HNRNPR, NQO1, RPS4X, HNRNPK, EIF5B, CALR, TPT1, GRWD1, RPS5, CIRBP, GIGYF2, FUS, PCBP1, RPS15, TPR, HSPA1A, HSPD1, S100A4, CSTF3, EIF3B, HDLBP, HNRNPH1, RTN4, RPN1, CCT4, RPL24, SF3B1, EIF2S1, PRPF6, HSPB1, RPL21, PHF5A, UBFD1, MRPL41, CCDC47, TCOF1, THOC1, UBC, USP10, TCP1, RPS3A, RPS27A, RBM8A, SNRPA, SRSF1, PRDX1, TRMT1L, GOLGB1, ZCCHC8, RBM42, SRRM2, RPL13, FTSJ3, HNRNPA2B1, ANKHD1, NAP1L1, RPS24, PPIA, SRSF2, IGF2BP2, RTCB, EZR, RPL3, KPNB1, IPO5, RPL5, SART3, RPS8, PRMT1, HSPA9, SRRT, GOT2, PTBP1, EIF4A1, RPS18, SF3B4, ALYREF, ANXA2, RPL8, NOP56, SLC3A2, MRPL12, LRPPRC, MRPS21, GPATCH4, PRPF8, EIF5AL1, CSTF1, MRPS11, SRSF7, FAU, DDX1, UBA1, LRRC59, FXR1, ACTN4, HSPA1B, EWSR1, RPL7, ILF2, EIF4G1, TSLIG3A, RBM4, HSP90B1, TARDBP, SF3B2, VCP, AGFG1, TRUB2, CCAR1, FAM120A, RBM47, FKBP3, EIF3E, CS, ZC3H15, NSUN2, RPL36, MRPL2, SYNCRIP, RBM3, RPS28, EEF2, UCHL5, PA2G4, DNAJC2, HNRNPD, RPS20, MBNL1, SF3A2, PTPN1, PDIA3, RPS13, DDX46, EIF3A, NUCLEOLIN, RPL11, RPS16, DDX3X, SF3B6, EIF3K, UBAP2, RPS17, EIF3D, KHDRBS1, ILF3, EIF5A, MDH2, HDAC2, DDX18, HADHB, RPL27, CKAP4, PTCD3, HNRNPUL1, GDI2, FXR2, DHX57, HNRNPM, RPL22, PUF60, CLTC, RPL18A, RPL22L1, EIF3I, CSRP1, HNRNPL, RPSA, RPS12, HSP90AB1, SUPT16H, EIF4B, XRCC5, RRBP1, PFN1, RPL10, NUP98, FLNB, SSB, CANX, PRKDC, TRIM25, EIF4A2, CAPRIN1, ANP32A, EIF5A2, NUFIP2, RPS2, HSPA8, HSP90AA1, SRPK1, ZC3HAV1, CCT6A, FNDC3B, SNRPC, CSTB, NCBP1, SON, IGF2BP3, RPS15A, APEX1, RPL23, UPF1, ERH, IMMT, G3BP1, FARSA, RPL12, EIF4A3, SLC25A11, EIF4G3, RPL9, YTHDF2, PABPC4, KPNA2, PARP1, STAU2, NME1, NAA15, HNRNPU, STAU1, RPS10, RPS21, TOP1, HTATSF1, PKM, PNN, EIF3CL, SNRNP200, SRSF11, EEF1A1, PABPC1, EIF3C, RPS26, PSMD4, RPL17, CCAR2, DDX39B, UBE2I, RPS3, MATR3, DHX9, YBX3, PLEC, SNRPA1, XRCC6, MRPS5, RPS23, FLNA, ALDOA, DHX29, RPS7, RPL10A, RPL38, SF3A3, RPL27A, DDX5, LGALS1, IGF2BP1, UBAP2L, FMR1, RPS6, SF3A1, DDX39A, CPSF6, RPL19, SSRP1, SND1, HNRNPA1, NPM1, RANBP2, LARP1, CCT3, RPL18

Column: pr5c00400_si_003.xlsx-comb_A549-Unnamed_48
Genes (10): RPS21, RPS16, RPS28, RPS4X, NPM1, RPS6, RPS24, FAU, RPS18, RPS26

Column: pr5c00400_si_003.xlsx-comb_A549-Unnamed_49
Genes (79): RPS8, RPS20, RPS2, RPL7A, RPL3, RPL11, RPS17, RPL37A, RPLP1, RPL21, RPS10, RPS15, NDUFA7, RPS23, RPS27A, RPL36, MRPS5, RPS3, RPL30, MRPL47, RPS16, FAU, RPSA, RPL12, RPL24, RPL4, RPL10L, RPS18, RPL14, RPL23, RPL13, MRPL46, MRPL20, RPS28, MRPL12, RPS5, RPL9, RPL18, RPL27A, MRPS21, RPS6, RPL10, RPL5, RPL38, RPLP0, RPL22L1, MRPL41, MRPL18, RPS9, RPL18A, RPL22, RPS15A, RPS13, RPS24, RPS3A, RPS19, RPS26, UBA52, MRPS17, RPL7, RPS21, RPL19, RPL8, MRPS11, MRPL17, RSL24D1, RPL10A, RPS12, MRPL2, RPS4Y1, MRPL49, RPLP2, RPL27, MRPL16, MRPL27, RPS14, RPS7, RPS4X, RPL17

Column: pr5c00400_si_003.xlsx-comb_A549-Unnamed_50
Genes (51): RPS16, DPYSL3, RPS17, RPS21, EIF3F, EIF3B, RPS7, CAPRIN1, RPS20, PGRMC1, EEF1A2, RPL13, UBA52, RPL19, RPL23, RPS23, RPS3A, HNRNPUL1, RPS9, SLC3A2, YBX3, HNRNPM, ERC1, RPS27A, RPS15A, ALDH1A1, EEF2, GPC1, RPS26, SH3KBP1, RPL37A, EIF2S1, EIF5B, GDI2, RPL7A, RPS28, RPL24, RPL27, VDAC1, ACTG1, NQO1, FMR1, MAP1B, HNRNPF, EIF3I, USP14, EIF6, EIF2S2, EIF3D, EIF3L, CORO1C

Column: pr5c00400_si_003.xlsx-comb_A549-Unnamed_51
Genes (78): MRPL12, RPL21, RPL13, EEF1A2, RPS8, RPL18A, EEF1A1, RPS19, RPL9, RPS3A, RPL22, RPS15, RPS9, RPS28, RPS10, RPL5, IGF2BP3, FAU, RPL18, RPL11, RPL36, RPS2, RPL23, FARSB, RPL10L, RPS15A, RPS20, MRPS5, RPS5, RPS7, MRPL18, RPS21, RPL10, RPLP1, RPL17, RPS6, RPLP2, RPL38, RPL24, RPL12, RPLP0, RPS4Y1, MRPS17, RPL4, RPS23, RPS24, RPL30, RPL3, PABPC4, RPS17, MRPS21, RMND1, RPL7, RSL24D1, RPS12, RPSA, MRPL41, RPS3, AIMP2, RPS14, RPL10A, MRPL27, RPS27A, RPL37A, RPS16, RPS18, RPL7A, RPS26, MRPS11, RPL14, RPL19, EIF4G1, RPL27A, RRBP1, RPS13, RPL8, RPS4X, RPL27

Column: pr5c00400_si_003.xlsx-comb_A549-Unnamed_52
Genes (24): EIF3D, EIF4G1, EIF4A1, EIF4G3, EIF3L, EIF3A, EIF3K, EIF2S2, EIF3M, EIF3C, EIF2A, EIF3B, EIF4B, EIF2S3, EIF3CL, EIF3H, DHX29, EIF6, EIF3E, EIF4A2, EIF3I, EIF2S1, EIF5B, EIF3F

Column: pr5c00400_si_003.xlsx-comb_A549-Unnamed_53
Genes (11): DDX3X, EIF4G1, EIF3B, EIF3CL, EIF3F, EIF3M, LARP1, EIF3C, RPS24, FMR1, EIF2S2

Column: pr5c00400_si_003.xlsx-comb_A549-Unnamed_54
Genes (9): IGF2BP2, IGF2BP1, FMR1, RPS9, RPL10, FXR1, RPS14, FXR2, IGF2BP3

Column: pr5c00400_si_003.xlsx-comb_A549-Unnamed_56
Genes (29): EIF3F, EIF3A, RPS3, EIF4A2, EIF3K, LARP1, EIF2A, EIF3I, EIF3H, EIF4A1, EIF4G1, RPS3A, EIF6, EIF2S3, EIF4B, RPS17, EIF3E, EIF3B, EIF3D, EIF3CL, EIF2S2, EIF3C, EIF3L, EIF2S1, EIF3M, RPS5, EIF5B, DDX3X, EIF4G3

Column: pr5c00400_si_003.xlsx-comb_A549-Unnamed_57; pr5c00400_si_003.xlsx-abund_MRC5-Unnamed_30
Genes (6): RPL11, RPS15, RPL5, RPL23, RPS20, RPS7

Column: pr5c00400_si_003.xlsx-comb_A549-Unnamed_58
Genes (32): TUBB4B, PPIA, NDUFAF1, CCT7, TCP1, HSP90AB1, CCT2, CALR, DNAJA3, CCT6A, CCAR2, NACA, HSPA5, HSP90AA1, HSP90B1, ERLEC1, CANX, HSPD1, HSPA9, CCT5, HSPA1A, HSPA1B, NPM1, AFG3L2, PPIB, HSPB1, CCT4, TOMM20, CCT3, TAPBP, HSPA8, LMAN1

Column: pr5c00400_si_003.xlsx-comb_A549-Unnamed_59
Genes (29): UBB, UBA52, RPS27A, MYO19, GAPDH, ALDH3B1, DYNC1I2, UBC, PKM, DCTN2, HSPA1A, HSPA1B, MSN, YWHAZ, VAMP8, GDI2, ANXA2, GIGYF2, GSTP1, TKT, PPIA, EZR, VAPA, RHOA, CORO1C, CD59, TUBA1C, ANXA1, STOM

Column: pr5c00400_si_003.xlsx-LiP_MRC5-Unnamed_1
Genes (10): SFPQ, PRKDC, XRCC5, MAVS, NONO, IFI16, HSP90AA1, HMGB1, MATR3, PYHIN1

Column: pr5c00400_si_003.xlsx-LiP_MRC5-Unnamed_2
Genes (54): EEF1G, RPL15, KTN1, TLN1, HCFC1, YWHAE, BSG, PKM, CALD1, SND1, ITGB1, MYH9, YWHAZ, VAPB, LRRC59, PLEC, EEF2, RPL24, RPL29, PCBP1, PUF60, ENO1, RPL23A, PFN1, FSCN1, RDX, DBN1, RAB1A, FLNA, HNRNPK, HSPA5, PSMB6, EZR, NOP56, SERBP1, CAST, EHD1, PRDX1, AHNAK, RPL7A, HDLBP, RPS2, FLNB, PICALM, HSPA8, SLC3A2, VAPA, PPME1, TBC1D10A, ALDOA, RTN4, RAN, TMPO, CNN2

Column: pr5c00400_si_003.xlsx-LiP_MRC5-Unnamed_3
Genes (17): RHOA, FSCN1, ADD3, PFN1, CAV1, CRIP2, FLNB, ENO1, NUCLEOLIN, GNAI1, CORO1C, GLRX3, RAI14, RAC1, EPB41L2, MARCKS, NUMA1

Column: pr5c00400_si_003.xlsx-LiP_MRC5-Unnamed_4
Genes (210): RAB3B, MDH2, RTCB, RPL17, GNAI2, RPL13, VIM, UBAP2L, AHNAK2, HNRNPA2B1, PCBP1, RPS10, NAP1L1, TUBB, KPNB1, RPLP2, EZR, FLNC, RPL3, PSMB6, HSPA8, TPR, CALR, TXNL1, AHNAK, MARCKSL1, ACTN4, CAPRIN1, SPATS2L, RPL11, RPS19, TUBA3E, G3BP2, SRSF3, PA2G4, MYO18A, BASP1, GTF2I, RPL23, RPL38, LGALS3, NOP56, TDP1, TUBA1A, RECQL, CIRBP, PRPF19, PSMB7, GAPDH, TAF15, KHSRP, RAB35, GNAI1, EEF1B2, ARF5, HDLBP, HNRNPA1, ANXA2, HINT1, DNAJC17, ENO1, RPL4, RPLP0, ZNF207, CDC5L, AGFG1, FOXK1, RPS7, TUBA1C, RBM8A, DHX9, GLRX3, FXR2, UCHL1, RPL37A, RPS3, DDRGK1, PRDX1, HYPK, GNAI3, UBA52, MVP, LGALS1, RPS2, RPLP1, MSN, EIF4A3, RPS15, RPS12, RBM42, EWSR1, HNRNPAB, RPL12, ILF3, EEF1A1, CYB5R3, ANXA6, PHB2, RPS17, RPL19, EHD1, SMAD4, RPL30, RPL23A, COL1A1, S100A11, RPS8, RPSA, FLNB, RAP1A, MTX2, ERCC2, CFL1, ITGB1, AIFM1, HCFC1, PUM1, PPIB, RAVER1, MYH9, FLNA, EEF2, PKM, RPS27A, PDCD6, GNB1, YWHAZ, TUBA1B, DBN1, CPNE3, PCBP2, RAN, EIF5A, VCP, RPS6, MYLK, NPM1, CAST, LRRC59, SRSF1, RPL29, NDUFA13, TPT1, UBB, NASP, CCAR2, MARCKS, HNRNPL, UBA1, HSP90AA1, EHD2, RPL21, ANXA4, RPS14, VAPB, DDX1, HNRNPK, RAC1, FUS, UBC, RPS11, CENPF, TAGLN, SQSTM1, APEX1, MTDH, SERBP1, RAB5A, RPS5, ACTN1, ANXA5, CDC42, S100A6, RNPS1, KHDRBS1, RBM25, RPL10A, HMGN2, PUM2, HDAC1, G3BP1, ALYREF, ZYX, YWHAE, RPS23, RPL7A, CPSF6, ARF4, RBM3, LIMS1, RPL27, PABPN1, FUBP1, TP53BP1, RPL15, HSPA5, RPS3A, PFN1, RP2, PRDX3, PLEC, RPL24, FSCN1, PPIA, RPL5, EIF4A1, EEF1G, APOBEC3C, HSPD1, SH3BGRL3

Column: pr5c00400_si_003.xlsx-LiP_MRC5-Unnamed_5
Genes (42): RPS7, RPL15, RPLP1, RPS8, RPS27A, RPL27, RPLP2, RPS5, RPS2, RPL29, RPL17, RPL24, RPL10, RPS23, RPL23, RPS10, RPS3A, RPS14, RPL4, RPS11, UBA52, RPL5, RPS6, RPL23A, RPS3, RPL7A, RPS19, RPL19, RPS17, RPL12, RPL10A, RPL37A, RPL13, RPL38, RPLP0, RPS15, RPS12, RPL30, RPL3, RPSA, RPL11, RPL21

Column: pr5c00400_si_003.xlsx-LiP_MRC5-Unnamed_6
Genes (26): RPL38, UBA52, RPL10, RPL29, RPL24, RPLP0, RPL17, RPLP1, RPL13, RPL3, RPL23, RPL12, RPL7A, RPL19, RPL27, RPL23A, RPLP2, RPL10L, RPL11, RPL37A, RPL10A, RPL15, RPL30, RPL4, RPL21, RPL5

Column: pr5c00400_si_003.xlsx-LiP_MRC5-Unnamed_7
Genes (42): RPL27, RPL10A, UBA52, RPL12, RPL30, RPLP0, RPL11, RPL29, RPSA, RPL5, RPS7, RPS3A, RPS5, RPS14, RPLP1, RPS27A, RPL19, RPS23, RPS8, RPL24, RPL21, RPL13, RPL37A, RPL7A, RPL3, RPL23A, RPS17, RPS12, RPS2, RPL38, RPL17, RPL15, RPS15, RPL4, RPS11, RPS19, RPS10, RPL23, RPL10, EEF1A1, RPS6, RPS3

Column: pr5c00400_si_003.xlsx-LiP_MRC5-Unnamed_8
Genes (18): UBA52, RPS8, RPS7, RPS12, RPS15, RPS17, RPS19, RPS10, RPS6, RPS27A, RPSA, RPS11, RPS5, RPS2, RPS3, RPS14, RPS3A, RPS23

Column: pr5c00400_si_003.xlsx-LiP_MRC5-Unnamed_9
Genes (62): CAV1, TMED4, GNAI3, RRBP1, TMED2, BSG, TMED9, ARL6IP5, CYB5R3, NOMO2, RHOG, SURF4, RAB1B, TMED10, SEC22B, VCP, RTCB, CANX, EIF5A, RPS27A, SAR1B, RAC1, VAPB, LMAN2, RPN2, CALU, RPN1, RTN3, NOMO3, UBA52, DDRGK1, SPCS2, CDC42, UCHL1, LRRC59, OSTC, CALR, RAC2, HSPA5, RTN4, UBB, EIF5AL1, CKAP4, RAB2A, PDCD6, RHOA, UBC, GORASP2, KTN1, MTDH, RHOC, SSR3, VAPA, DDOST, MMGT1, PIGK, NOMO1, EIF5A2, ASPH, ATP2A2, SSR1, MGST3

Column: pr5c00400_si_003.xlsx-LiP_MRC5-Unnamed_10
Genes (174): GNAS, ANXA5, RPL4, ABCC1, HNRNPA2B1, RAC2, PRDX1, HNRNPK, TMED9, CKAP4, CANX, RPL12, FLNB, RAN, EIF4A1, SERBP1, RAB3B, PSMB6, RPL24, ACTN1, RPS14, MARCKS, HSP90AA1, RPS3, RPL23A, RAB2A, RPLP2, FAS, PCBP1, SQSTM1, CCT5, ITGB1, HNRNPA1, EEF1A1, S100A11, CLTCL1, RPS27A, HNRNPM, CDC42, RAC1, ANXA6, CAPNS1, GNB1, PSMC6, RAB1A, RPLP0, YWHAE, AHNAK, RPSA, YWHAZ, LGALS1, CHMP2A, RHOG, RPS19, GAPDH, TUBA1A, SH3BGRL3, RHOQ, WDR1, PPIA, ANXA2, MTHFD1, UBA1, MYH9, TUBB, ARF5, CCT2, RAP1A, BASP1, ARPC1B, NUCLEOLIN, HSPA8, MYL6, HINT1, P4HB, RAP1B, RPL10A, VCP, RP2, PA2G4, EIF3I, RPL27, PGK1, EHD1, GNAI2, RAB5C, RPL30, TCP1, HSPD1, EEF2, EPB41L2, ENO1, TM9SF2, LGALS3, VDAC1, RPS3A, FLNA, PDCD6, RPL5, KPNB1, RPS2, CD44, SND1, CPNE3, MARCKSL1, COL6A3, VDAC3, ACTN4, PCBP2, RPS11, MVP, CTSD, HNRNPC, ALDOA, EHD2, RAB7A, PDIA3, RPL23, BSG, PTBP1, RPL11, CHMP1A, GNAL, MSN, PKM, RPS5, FSCN1, COL1A2, ARF4, RHOJ, SLC3A2, UBA52, RRAS2, CLTC, UBB, PLEC, RHOA, UBC, SAMM50, S100A6, RPS8, HNRNPL, MDH2, NUMA1, EEF1G, ALYREF, RAB1B, SLC2A1, TLN1, RAB34, RPL37A, CALR, RDX, COL12A1, THRAP3, ANXA4, EZR, RHOC, HSPA5, RPL3, VIM, RAB5A, SLC25A3, LMAN2, TPT1, STOM, GNAI1, ACTN3, GNAI3, PFN1, RBMX, CFL1, PPIB, TBC1D10A
